Paper: PMC4831290
Source: Rummagene, which extracts columns of genes from supplementary tables. Genes are given as human symbols even where the study used another organism, and not in the table's order.

Column: CAM4-5-711.nxml--Cytokine_designation
Caption: Human cytokines that were assayed using anti‐human and anti‐mouse antibodies are listed in Table **2**  List of chemokines and cytokines measured in this studyCCL11CXCL1CXCL10CXCL8CCL3CCL4CCL22CCL2
Genes (8): CCL2 CXCL10 CCL3 CXCL1 CCL4 CCL22 CCL11 CXCL8
